Paper: PMC11958729
Source: Rummagene, which extracts columns of genes from supplementary tables. Genes are given as human symbols even where the study used another organism, and not in the table's order.

Column: 41467_2025_58432_MOESM3_ESM.xlsx-IpaH1_4_C368A-Unnamed_3
Genes (563): ACLY, ACTN1, ACTN4, ACTR1B, ACTR2, ACTR3, ADAR, ADD1, AHCY, AHNAK, AIF1L, AIFM1, AIMP1, AIMP2, AKR1B1, ALDOA, ALYREF, AMOT, ANP32B, ANXA6, ARHGDIA, ARPC1A, ARPC1B, ARPC2, ARPC3, ARPC4, ARPC5L, ATIC, ATP5F1B, BAG2, BANF1, BASP1, BOLA2, BRIX1, BSG, C1QBP, CACYBP, CAD, CALD1, CALR, CALU, CAND1, CANX, CAP1, CAPRIN1, CAPZA1, CAPZA2, CAPZB, CCDC124, CCDC50, CCT2, CCT3, CCT4, CCT5, CCT6A, CCT7, CCT8, CDC37, CDC42, CDK16, CFL1, CFL2, CHTOP, CKB, CLIC1, CLTA, CLTB, CLTC, COPB1, CORO1B, CORO1C, CPNE3, CPVL, CS, CSTB, CTNNA1, CTNNB1, CTNND1, CTPS1, CTSD, CTTN, CUL2, CYCS, DARS1, DBI, DBN1, DCTPP1, DDB1, DDX1, DDX17, DDX21, DDX5, DHRS2, DHX15, DHX30, DHX9, DIABLO, DLAT, DLD, DNAJA1, DNAJA2, DNAJB11, DNAJC7, DOCK7, DRG1, DSG2, DSP, DSTN, DYNC1H1, DYNC1LI1, DYNLL1, EBNA1BP2, EEF1B2, EEF1D, EEF1E1, EEF1G, EEF2, EEPD1, EFHD1, EFHD2, EIF2AK2, EIF2S1, EIF2S2, EIF3A, EIF3B, EIF3D, EIF3E, EIF3H, EIF3I, EIF3L, EIF3M, EIF4A3, EIF4G1, EIF4H, EIF5B, EIF6, ELAVL1, ELOB, ELOC, ENO1, EPB41L2, EPRS1, ERH, ESD, EXOSC2, EZR, FABP5, FASN, FAU, FBL, FHL1, FKBP4, FLNA, FLNB, FMR1, FSCN1, FUBP1, FXR1, FXR2, G3BP1, G3BP2, GANAB, GAPDH, GART, GDI2, GLO1, GNA11, GNAI2, GNAI3, GNAS, GNB1, GNB2, GNB4, GNG12, GNG2, GNL3, GPI, GRN, GRWD1, GSTO1, GSTP1, H4C1, HERC5, HINT1, HMGB1, HMGB2, HMGCS1, HNRNPA0, HNRNPA2B1, HNRNPA3, HNRNPAB, HNRNPC, HNRNPD, HNRNPDL, HNRNPF, HNRNPH1, HNRNPH3, HNRNPK, HNRNPL, HNRNPM, HNRNPR, HNRNPU, HNRNPUL1, HNRNPUL2, HPRT1, HSP90AA1, HSP90AB1, HSP90B1, HSPA1L, HSPA4, HSPA4L, HSPA5, HSPA6, HSPA8, HSPA9, HSPB1, HSPBP1, HSPD1, HSPE1, HSPH1, IARS1, IGF2BP1, IGF2BP2, IGF2BP3, ILF2, ILF3, IMPDH2, IPO5, IQGAP1, IRS4, ISG15, ISYNA1, KARS1, KHDRBS1, KHSRP, KPNA2, KPNA4, KPNB1, LARP1, LARS1, LDHA, LDHB, LGALS1, LGALS3, LIMA1, LRRC58, LRRC59, LYAR, LYN, MACF1, MAD2L1, MAP1LC3C, MAP4K4, MATR3, MCM3, MCM4, MCM6, MDH1, MDH2, MIF, MOV10, MRPL12, MTHFD1, MTREX, MYG1, MYH9, MYL6, MYO18A, MYO1B, MYO1D, NAA15, NACA, NAP1L1, NAP1L4, NASP, NKRF, NME1, NOLC1, NONO, NOP2, NPM1, NSF, NUCLEOLIN, NUDC, NUDT21, NUTF2, NVL, P4HB, PA2G4, PABPC1, PABPC4, PAICS, PARK7, PARP1, PCBP1, PCBP2, PCMT1, PCNA, PDCD5, PDCD6, PDCD6IP, PDIA3, PDIA4, PDIA6, PDLIM1, PEBP1, PES1, PFN1, PGAM1, PGAM5, PGD, PGK1, PHB1, PHGDH, PI4KA, PKM, PLBD2, PLS3, POLDIP2, POLR1B, PPA1, PPIA, PPIB, PPP1CA, PPP1CB, PPP1R12A, PPP2R1A, PRDX1, PRDX2, PRDX6, PRKAR2A, PRKDC, PRMT1, PRMT5, PRPF19, PRRC2A, PSMA1, PSMA2, PSMA3, PSMA4, PSMA5, PSMA6, PSMA7, PSMB1, PSMB2, PSMB4, PSMB5, PSMB6, PSMB7, PSMC2, PSMC3, PSMC4, PSMC5, PSMC6, PSMD1, PSMD11, PSMD12, PSMD13, PSMD14, PSMD2, PSMD3, PSMD4, PSMD6, PSMD7, PTBP1, PTGES3, RACK1, RADX, RALY, RAN, RANBP1, RARS1, RBBP7, RBCK1, RBM14, RBM39, RCC2, RCN1, RCN2, RDX, RFC2, RFLNB, RFTN1, RNF213, RNF31, RPA1, RPA3, RPL10, RPL10A, RPL11, RPL12, RPL13, RPL13A, RPL14, RPL15, RPL17, RPL18, RPL18A, RPL19, RPL21, RPL22, RPL23, RPL23A, RPL24, RPL26, RPL27, RPL27A, RPL28, RPL29, RPL3, RPL30, RPL31, RPL32, RPL34, RPL35, RPL35A, RPL36, RPL36A, RPL37A, RPL38, RPL4, RPL5, RPL6, RPL7, RPL7A, RPL8, RPL9, RPLP1, RPLP2, RPS11, RPS12, RPS13, RPS14, RPS15A, RPS16, RPS17, RPS18, RPS19, RPS2, RPS20, RPS21, RPS23, RPS24, RPS25, RPS27, RPS27L, RPS28, RPS29, RPS3, RPS3A, RPS4X, RPS5, RPS6, RPS7, RPS8, RPS9, RPSA, RRAS2, RSL1D1, RTCB, RTRAF, RUVBL1, RUVBL2, S100A10, S100A11, SCRIB, SDF2, SDF2L1, SDF4, SEPTIN2, SERBP1, SERPINH1, SF3B1, SF3B2, SF3B3, SFPQ, SH3BGRL2, SHARPIN, SKP1, SNRNP200, SNRNP70, SNRPA1, SNRPD1, SNRPD2, SNRPD3, SNRPF, SPECC1L, SPTAN1, SPTBN1, SPTBN2, SRM, SRP14, SRP9, SRPK1, SRSF1, SRSF6, SRSF7, SSB, SSBP1, SSRP1, STAT1, STAU1, STIP1, STMN1, STRAP, SUB1, SUMO2, SYAP1, SYNCRIP, SYNE1, TAGLN2, TALDO1, TARDBP, TARS1, TBCA, TCOF1, TCP1, TFAM, TFG, TKT, TMOD3, TNNC2, TOM1, TOP2A, TP53, TPI1, TPM3, TPM4, TRAF2, TRIM28, TRMT1L, TSLIG3A, TTC7B, TUBB, TUBB4B, TUFM, TXN, TXNDC5, U2AF1, U2AF2, UBA1, UBAP2L, UCHL1, USP10, USP7, VARS1, VCL, VCP, VIM, WDR1, WDR77, XPO1, XRCC5, XRCC6, YBX1, YES1, YWHAB, YWHAE, YWHAG, YWHAH, YWHAQ, YWHAZ, ZCCHC3

Column: 41467_2025_58432_MOESM3_ESM.xlsx-IpaH1_4_1-273-Unnamed_3
Genes (530): ABCF1, ACLY, ACTN1, ACTN4, ACTR2, ACTR3, ADAR, AHCY, AHNAK, AIF1L, AIMP1, AIMP2, ALDOA, ALYREF, AMOT, ARPC1A, ARPC1B, ARPC2, ARPC3, ARPC4, ATP5F1B, BANF1, BASP1, BCCIP, BIRC2, BOP1, BRIX1, BTF3, C1QBP, CAD, CALR, CALU, CANX, CAP1, CAPRIN1, CAPZA1, CAPZA2, CAPZB, CASP14, CCDC124, CCDC50, CCT2, CCT3, CCT4, CCT5, CCT6A, CCT7, CCT8, CDC37, CDC42, CDC5L, CDK16, CFL1, CFL2, CHLSN, CHTOP, CIRBP, CKB, CLIC1, CLTA, CLTB, CLTC, CMAS, CMSS1, CORO1B, CORO1C, CPNE3, CS, CTNNA1, CTNNB1, CTNND1, CTTN, CUL2, DARS1, DBN1, DDB1, DDX1, DDX17, DDX21, DDX31, DDX5, DDX50, DDX54, DDX55, DHX15, DHX30, DHX57, DHX9, DIABLO, DKC1, DNAJA1, DNAJA2, DNAJB11, DNAJC7, DOCK7, DRG1, DSG2, DSP, DYNC1H1, DYNC1LI1, DYNLL1, EBNA1BP2, EEF1B2, EEF1D, EEF1E1, EEF1G, EEF2, EEPD1, EIF2AK2, EIF2S1, EIF2S2, EIF3A, EIF3B, EIF3D, EIF3E, EIF3F, EIF3H, EIF3I, EIF3L, EIF3M, EIF4A3, EIF4G1, EIF5B, EIF6, ELOB, ELOC, ENO1, EPRS1, ERH, EXOSC10, EXOSC2, EXOSC5, EXOSC6, EXOSC7, EZR, FASN, FAU, FBL, FKBP4, FLNA, FLNB, FMR1, FSCN1, FXR1, FXR2, G3BP1, G3BP2, GANAB, GAPDH, GART, GNA11, GNAI2, GNAI3, GNAS, GNB1, GNB2, GNB4, GNG12, GNG2, GNL2, GNL3, GRN, GRWD1, GSTP1, GTF2I, H4C1, HERC5, HMGB1, HMGB2, HNRNPA0, HNRNPA2B1, HNRNPA3, HNRNPAB, HNRNPC, HNRNPD, HNRNPDL, HNRNPF, HNRNPH1, HNRNPH2, HNRNPH3, HNRNPK, HNRNPL, HNRNPM, HNRNPR, HNRNPU, HNRNPUL1, HNRNPUL2, HPRT1, HSP90AA1, HSP90AB1, HSP90B1, HSPA1L, HSPA4, HSPA4L, HSPA5, HSPA8, HSPA9, HSPB1, HSPBP1, HSPD1, HSPE1, HSPH1, IARS1, IGF2BP1, IGF2BP2, IGF2BP3, ILF2, ILF3, IMPDH2, IQGAP1, IRS4, ISYNA1, JUP, KARS1, KHDRBS1, KHSRP, KPNA2, KPNA4, KPNB1, LARP1, LARP7, LARS1, LAS1L, LDHA, LDHB, LGALS1, LGALS3, LIMA1, LRRC58, LRRC59, LTV1, LYAR, LYN, MACF1, MAD2L1, MAP1LC3C, MAP4K4, MAP7D1, MATR3, MDH2, MDK, MIF, MOV10, MRPL12, MRTO4, MTHFD1, MTREX, MYG1, MYH9, MYL6, MYO18A, MYO1B, MYO1D, NACA, NAP1L1, NASP, NAT10, NKRF, NME1, NMT1, NOL9, NOLC1, NONO, NOP2, NOP58, NPM1, NUCLEOLIN, NVL, OR52M1, P4HB, PA2G4, PABPC1, PABPC4, PAICS, PARK7, PARP1, PCBP1, PCBP2, PCMT1, PCNA, PDCD5, PDIA3, PDIA6, PEBP1, PELP1, PES1, PFN1, PGAM1, PGAM5, PGD, PGK1, PHAX, PHGDH, PI4KA, PKM, PLBD2, PLS3, PML, POLDIP2, POLDIP3, POLR1A, POLR1B, POLR1E, PPIA, PPP1CA, PPP1CB, PPP1R12A, PPP2R1A, PRDX1, PRDX2, PRDX4, PRKAR2A, PRKDC, PRKRA, PRMT1, PRMT5, PRPF19, PRRC2A, PSMA1, PSMA2, PSMA3, PSMA4, PSMA5, PSMA6, PSMA7, PSMB1, PSMB2, PSMB4, PSMB5, PSMB6, PSMC3, PSMC4, PSMC5, PSMD1, PSMD11, PSMD12, PSMD13, PSMD14, PSMD2, PSMD3, PSMD4, PSMD6, PSMD7, PTBP1, RACK1, RADX, RALY, RAN, RARS1, RBBP7, RBM14, RBM28, RBM34, RBM39, RCN2, REXO4, RFC2, RFC4, RFTN1, RNF213, RPA1, RPL10, RPL10A, RPL11, RPL12, RPL13, RPL13A, RPL14, RPL15, RPL17, RPL18, RPL18A, RPL19, RPL21, RPL22, RPL23, RPL23A, RPL24, RPL26, RPL26L1, RPL27, RPL27A, RPL28, RPL29, RPL3, RPL30, RPL31, RPL32, RPL34, RPL35, RPL35A, RPL36, RPL36A, RPL37A, RPL38, RPL4, RPL5, RPL6, RPL7, RPL7A, RPL8, RPL9, RPLP1, RPLP2, RPS11, RPS12, RPS13, RPS14, RPS15, RPS15A, RPS16, RPS17, RPS18, RPS19, RPS2, RPS20, RPS21, RPS23, RPS24, RPS25, RPS27, RPS27L, RPS28, RPS29, RPS3, RPS3A, RPS4X, RPS5, RPS6, RPS7, RPS8, RPS9, RPSA, RRP1B, RSL1D1, RTCA, RTCB, RTRAF, RUVBL1, RUVBL2, SCRIB, SDF4, SERBP1, SF3B1, SF3B2, SF3B3, SF3B4, SFPQ, SH3BGRL2, SKP1, SNRNP200, SNRNP70, SNRPA1, SNRPB2, SNRPD1, SNRPD2, SNRPD3, SNRPE, SNRPF, SNU13, SPECC1L, SPTAN1, SPTBN1, SPTBN2, SRP14, SRP9, SRPK1, SRRM2, SRSF1, SRSF6, SRSF7, SSB, SSBP1, SSRP1, STAU1, STIP1, STRAP, SUB1, SYNCRIP, TAGLN2, TCOF1, TCP1, TFAM, TKT, TMA16, TMOD3, TOP1, TOP2A, TOP2B, TP53, TPI1, TPM3, TPM4, TRAF2, TRIM28, TRMT10C, TRMT1L, TSLIG3A, TSLIG3B, TUBB, TUBB4B, TUFM, TXN, TXNDC5, U2AF2, UBA1, UBAP2L, UBTF, UCHL1, USP10, USP7, VCP, VIM, WDR1, WDR18, XRCC5, XRCC6, XRN2, YBX1, YBX3, YES1, YWHAB, YWHAE, YWHAG, YWHAH, YWHAQ, YWHAZ, ZCCHC3, ZFR, ZNF326
